Paper: PMC5323164
Source: Rummagene, which extracts columns of genes from supplementary tables. Genes are given as human symbols even where the study used another organism, and not in the table's order.

Column: oncotarget-07-65403.nxml--Gene_symbol
Caption: To obtain the external validation, data mining from 2 published dataset GSE**3**  Correlation of Foxp3 expression with the Glucose transporter family member: result of a meta-analysis of GSE32548 (n=131) and GSE48075 (n=142)Glucose transporterSLC2A1SLC2A2SLC2A3SLC2A4SLC2A5SLC2A6SLC2A7SLC2A8SLC2A9SLC2A10SLC2A11SLC2A12VEGFVEGF-AVEGF-BVEGF-CVEGF-DHIF-1α
Genes (14): SLC2A1, SLC2A10, SLC2A11, SLC2A12, SLC2A2, SLC2A3, SLC2A4, SLC2A5, SLC2A6, SLC2A7, SLC2A8, SLC2A9, VEGFA, VEGFD
